Paper: PMC4083110
Source: Rummagene, which extracts columns of genes from supplementary tables. Genes are given as human symbols even where the study used another organism, and not in the table's order.

Column: supp_M113.034876_mcp.M113.034876-12.xlsx-Proteins-Unnamed_1
Caption: Supplemental Data
Genes (27): CRKL, FER, HCK, NCK2, PIK3R1, PIK3R2, PIK3R3, PLCG1, PTK6, PTPN11, RASA1, SH2B2, SH2B3, SH2D1A, SH2D1B, SH2D2A, SH2D3C, SHB, SHC2, SHE, SLA2, SOCS2, SOCS5, SOCS6, SRC, TNS3, VAV3

Column: supp_M113.034876_mcp.M113.034876-15.xls-consensus_input_PEBL_scores_add-Protein
Caption: Supplemental Data
Genes (48): ABL1, ABL2, BCAR3, BLK, BLNK, CRK, CRKL, FER, FES, FGR, GRAP2, GRB10, GRB14, GRB2, GRB7, HCK, HSH2D, INPPL1, ITK, LCK, LYN, MATK, NCK1, NCK2, PTK6, SH2B2, SH2D1A, SH2D1B, SH2D2A, SH3BP2, SHB, SHC1, SHC3, SHC4, SHD, SHE, SRC, STAP1, SUPT6H, TEC, TNS1, TNS2, TNS4, TXK, VAV1, VAV2, VAV3, YES1

Column: supp_M113.034876_mcp.M113.034876-11.xlsx-S3_GO_classification-Adaptors
Caption: Supplemental Data
Genes (9): CRK, CRKL, GRAP2, GRB2, NCK1, NCK2, SH2D3A, SLA, SLA2

Column: supp_M113.034876_mcp.M113.034876-11.xlsx-S3_GO_classification-Cytoskeletal_Regulation
Caption: Supplemental Data
Genes (8): SH2D1A, SH2D1B, SH3BP2, STAP1, TNS1, TNS2, TNS3, TNS4

Column: supp_M113.034876_mcp.M113.034876-11.xlsx-S3_GO_classification-Kinases
Caption: Supplemental Data
Genes (20): ABL1, ABL2, BLK, BMX, BTK, FER, FES, FGR, HCK, ITK, LCK, LYN, MATK, PTK6, SRC, SYK, TEC, TXK, YES1, ZAP70

Column: supp_M113.034876_mcp.M113.034876-11.xlsx-S3_GO_classification-Scaffolds
Caption: Supplemental Data
Genes (6): BLNK, LCP2, SHC1, SHC2, SHC3, SHC4

Column: supp_M113.034876_mcp.M113.034876-11.xlsx-S3_GO_classification-Signal_Regulation
Caption: Supplemental Data
Genes (17): DAPP1, GRB10, GRB14, GRB7, HSH2D, SH2B2, SH2B3, SH2D2A, SHB, SHD, SHE, SHF, SOCS1, SOCS2, SOCS3, SOCS5, SOCS6

Column: supp_M113.034876_mcp.M113.034876-18.xlsx-Sheet1-prot_name
Caption: Supplemental Data
Genes (5): EGFR, ERBB2, ERBB3, ERBB4, GAB1

Column: supp_M113.034876_mcp.M113.034876-18.xlsx-Sheet1-SH2_prot_name
Caption: Supplemental Data
Genes (6): CRKL, GRB2, PIK3R1, PIK3R2, PTPN11, SHC1

Column: supp_M113.034876_mcp.M113.034876-16.xls-Table_S7_random_forests_binary-SH2_domain
Caption: Supplemental Data
Genes (64): ABL1, ABL2, BCAR3, BLK, BLNK, BMX, BTK, CRK, CRKL, DAPP1, FER, FES, FGR, GRAP2, GRB10, GRB14, GRB2, GRB7, HCK, HSH2D, INPPL1, ITK, LCK, LCP2, LYN, MATK, NCK1, NCK2, PTK6, SH2B2, SH2B3, SH2D1A, SH2D1B, SH2D2A, SH2D3A, SH2D3C, SH3BP2, SHB, SHC1, SHC3, SHC4, SHD, SHE, SHF, SLA, SLA2, SOCS1, SOCS2, SOCS3, SOCS5, SOCS6, SRC, STAP1, SUPT6H, TEC, TNS1, TNS2, TNS3, TNS4, TXK, VAV1, VAV2, VAV3, YES1

Column: supp_M113.034876_mcp.M113.034876-13.xlsx-WholeRTKvsIndivSH2s-Unnamed_3; supp_M113.034876_mcp.M113.034876-13.xlsx-WholeRTKvsOntologiesSum-Unnamed_3; supp_M113.034876_mcp.M113.034876-13.xlsx-WholeRTKvsOntologiesAvg-Unnamed_3
Caption: Supplemental Data
Genes (5): AR, EGFR, GAB1, KIT, MET

Column: supp_M113.034876_mcp.M113.034876-9.xlsx-Overall_FP_interaction_data-Protein
Caption: Supplemental Data
Genes (61): ABL1, ABL2, BCAR3, BLK, BLNK, BTK, CRK, CRKL, FER, FES, FGR, GRAP2, GRB10, GRB14, GRB2, GRB7, HCK, HSH2D, INPPL1, ITK, LCK, LCP2, LYN, MATK, NCK1, NCK2, PTK6, SH2B2, SH2B3, SH2D1A, SH2D1B, SH2D2A, SH2D3A, SH2D3C, SH3BP2, SHB, SHC1, SHC3, SHC4, SHD, SHE, SLA, SLA2, SOCS1, SOCS2, SOCS3, SOCS5, SOCS6, SRC, STAP1, SUPT6H, TEC, TNS1, TNS2, TNS3, TNS4, TXK, VAV1, VAV2, VAV3, YES1

Column: supp_M113.034876_mcp.M113.034876-9.xlsx-AR-KIT-MET-GAB1_HPRD-SH2_domain
Caption: Supplemental Data
Genes (29): ABL1, BTK, CRK, CRKL, GRAP2, GRB10, GRB2, GRB7, HCK, INPPL1, LCK, LYN, MATK, PIK3R1, PIK3R2, PLCG1, PLCG2, PTPN11, RASA1, SH2B2, SH2B3, SHC1, SOCS1, SOCS5, SOCS6, SRC, STAP1, TEC, VAV1

Column: supp_M113.034876_mcp.M113.034876-9.xlsx-AR-KIT-MET-GAB1_BioGRID-SH2_domain
Caption: Supplemental Data
Genes (22): CRK, CRKL, GRAP2, GRB10, GRB2, GRB7, INPPL1, LCK, LYN, MATK, PIK3R1, PIK3R2, PLCG1, PTPN11, PTPN6, SH2B2, SHC1, SOCS1, SOCS6, SRC, TEC, YES1

Column: supp_M113.034876_mcp.M113.034876-9.xlsx-AR-KIT-MET-GAB1_IntACT-SH2_domain
Caption: Supplemental Data
Genes (13): CRKL, GRAP2, GRB2, GRB7, INPPL1, PIK3R1, PIK3R2, PLCG1, PTPN11, PTPN6, RASA1, SHC1, SRC

Column: supp_M113.034876_mcp.M113.034876-17.xls-Table_S10_NashPeps_SMALI_FP_v6-Protein
Caption: Supplemental Data
Genes (11): FGFR1, FGFR2, FGFR3, FGFR4, FRS2, FRS3, IGF1R, INSR, IRS1, IRS2, PLCG1

Column: supp_M113.034876_mcp.M113.034876-17.xls-Table_S10_NashPeps_SMALI_FP_v6-SH2_Domain
Caption: Supplemental Data
Genes (34): ABL1, ABL2, BCAR3, BLK, BMX, CRK, CRKL, DAPP1, FER, FGR, GRAP2, GRB2, GRB7, HCK, INPPL1, ITK, LCK, LYN, MATK, NCK1, PTK6, SH2D1B, SH2D2A, SH3BP2, SHB, SHC1, SHD, SHE, SHF, SRC, STAP1, TNS2, VAV1, YES1
